Gene lists read by software from the paper's tables and supplementary files (Rummagene). Names were converted to human gene symbols, whatever the organism studied; row order is not kept.

Genes (17): C3 C4A C4B C5 C6 C7 C9 CD59 CFB CFD CFH CFHR1 CFHR2 CFHR3 CFHR4 CFHR5 CR1
Column: main.nxml--Complement
Caption: counts with no statistical significance for C3, C4, C5, C6, C7, C8, and C9 (**Table 1**)  Tandem mass spectroscopy spectral counts of complement proteins, complement-regulating proteins, and Igs in membranous nephropathyC1qAC1qBC1qCC1rC1sC3C4AC4BC5C6C7C8αC8βC8γC9IgG1IgG2IgG3IgG4CD59CFBCFDCFHCFHR1CFHR2CFHR3CFHR4CFHR5ClusterinCR1Ficolin 3ProperdinVitronectin

Paper: PMC7210748
